Paper: PMC9352196
Source: Rummagene, which extracts columns of genes from supplementary tables. Genes are given as human symbols even where the study used another organism, and not in the table's order.

Column: ppat.1010721.s007.xlsx-induced_only-Symbol
Caption: in wild-type BMDMs and 1142 genes in Ifngr-/- BMDMs compared to untreated (Fig 2B) (**S1 Table**)  Genes with differential expression greater than 2-fold compared to untreated in both wild-type and Ifngr-/- BMDMs during CD4 T cell co-culture.(XLSX)  Click here for additional data file
Genes (638): ANKRD55, CSTA, MEFV, SOD2, NOD1, C11orf97, DPYS, GIMAP1-GIMAP5, ZC3H12A, TCFL5, ESD, CDC42EP2, GATA3, PKP2, KCNMB4, TNNC1, CD300LF, SOCS1, ACOD1, AHR, ANTXR1, POLD4, ANKRD66, HDC, MAPKBP1, LRRC73, GPD2, CCR7, EVA1B, SOCS2, SPRED3, PER1, TNFAIP3, IER3, SMIM3, HK2, PTGS2, F7, DOCK7, KIAA0319, VCAM1, PPFIA3, HIF1A, SERPINE1, TFF1, SQSTM1, CYTH1, MLKL, FTH1, CCRL2, C21orf91, NFKBIE, ATRNL1, PIM1, SRXN1, EGLN3, PNMA2, LRRK2, CNN3, GPR141, RFFL, VEGFA, PDCD1, BHLHE40, LRRC8D, ABTB2, RHOV, SLC49A3, FURIN, IKBKG, ARID3A, SH3BP4, PTPRN, PDZD2, ACVRL1, MTMR7, PDE4B, ADAM19, SEMA3C, TRIM6, CAMK4, GLRX, WSCD2, DGAT1, CECR2, RAB37, NFKBIA, RELB, DUSP5, PTGES, BICC1, TP63, TESC, SLC7A11, RALGPS1, ERO1A, GLIS3, FIGNL2, RGCC, EAF1, CASZ1, CLEC7A, IGSF3, HGSNAT, ARG2, OPLAH, CACNA1D, IL1B, MATN4, IMPDH1, GBP6, HLA-A, PTPRR, CDH1, SLC22A4, MOB3B, GDE1, MDM2, TSPO, PIEZO2, IKZF3, TRAF3IP2, GPR18, TMEM119, GRINA, SLC15A3, TMA16, PCNX2, LEMD2, SLAMF7, PODNL1, DUSP1, ZDHHC18, PLBD1, DCSTAMP, C1S, TIMP1, FAM114A1, NINJ1, ESAM, WNK2, GIMAP4, KLK7, C19orf12, COXFA4L3, ORAI2, IL13RA1, SCIMP, PHF1, ADORA2B, BCL2A1, THEMIS, MGLL, COL25A1, GPR132, PRDX6, LAYN, NAT14, SPATA13, HID1, CHD7, SELL, KDM6B, LCN2, CLEC4E, ATP2B4, APBA3, PBX1, SGMS2, CEBPB, PIM3, CASTOR1, RHOU, ZMYND15, ACSL1, PI4K2B, GIMAP8, SLA2, RASGRF1, DTNB, SLC4A11, IL2RB, IL12B, SLAMF6, DDIT4, LRPAP1, MAP4K4, TGIF1, CEMIP2, SLPI, PRSS50, MSANTD3, TRAF2, CACNB1, FLRT3, TRAF1, SMPDL3B, NRG4, SLAMF1, P2RY2, EXOC3L4, FOXP4, CD74, PMEPA1, CD274, LMBR1L, GARIN1A, SEMA4A, TGM2, SERPINE2, CCL5, SMOX, ZHX2, NOS2, CLMP, MMP14, ARHGAP28, SERPINB9, RIC1, RNF122, OASL, ZAP70, PGF, HILPDA, CTSH, CLEC6A, YPEL1, CD5, MGAT4A, DIRAS2, GSAP, JDP2, RALGDS, HYDIN, LPAR1, ADORA2A, MXD1, ATP6V0B, MCTP2, ARL5C, DNAH2, LAT, PTPRCAP, C1RL, PRDX5, CXCL3, C1R, PTX4, PLA1A, SEMA7A, IL12RB1, RIOK3, BST1, CSF2RB, TRIM29, TSKU, CISH, MMP19, GFOD1, PLEKHG1, USP35, SYTL3, ADAMTSL5, ATOSB, NXN, ADGRB3, HTRA1, TIPE3, FN1, IL36G, FBXL5, CD3E, SLC11A2, MLLT6, DUSP2, SATB1, SAA1, IL6, SLCO3A1, NFKBID, DENND2A, GRK3, NUPR1, ENPP5, TXNRD1, GPRC5B, AGPAT4, ABHD18, INSL6, BEND6, CTSK, SLC2A1, ENAH, ADAMTSL4, N4BP1, MS4A8, PLK3, MAP1A, HRH2, HBB, DOCK4, TNF, PRDX1, MGST1, TTC39B, PLEKHA4, CA4, MCEMP1, GPR35, PRKCQ, SLC39A2, SEZ6, FOSL1, TNFRSF9, IRAK2, PREX2, SMAD6, IL36R, JAKMIP1, HP, TRIB2, IL1A, MANBAL, PPARD, RND1, ICOS, GJA1, TMEM39A, RAI14, ZNF76, CNBD2, PDCD1LG2, PDPN, MET, CXCL6, DGKA, WDTC1, LYRM1, EPB41L3, CD14, SCARF1, HCAR2, IL1R2, HMGA1, SIT1, IGF2BP1, TBC1D9, VSIG8, ADGB, PDE11A, SMAD7, ASB2, CCDC78, CD3D, S100A9, CD1D, MROH2A, KCNQ2, SLC6A19, RASGRP1, PCNX1, SH2D2A, KPNA4, SLC9A4, DTX2, DRAM1, MICALL1, MMP8, PDE10A, TMEM170B, SNX18, CCNO, ACSBG1, CSF3, GYS1, JUNB, RUNX3, CTSW, IFI16, ALAS1, SIGLEC10, MAJIN, BATF2, OSM, LYNX1, DAPK2, EDIL3, DPY19L3, JAK2, TBX21, IL1RN, DNMT3L, SEPTIN1, HBEGF, CELSR3, GAB1, HIP1R, TARM1, MAFF, HLA-DQB1, ZBTB18, INPP5J, PLPP3, GIPR, TAPT1, SCGB1A1, FAS, MAST4, SAMD11, CD2, MMP12, RBPMS, CXCL16, ADM, PROCR, ETFRF1, PTCH1, KCNJ8, CFAP45, BCL11B, NR2F1, MMP9, LILRA5, LTB, GSR, PLAUR, GRK5, KLRG1, OLFML2A, CD164, TNFRSF4, LEF1, STK39, ZNF503, ADGRL1, PGM1, ADAMTSL1, CCR1, NDRG2, SYK, LTA, LENG9, SLAMF8, ACP3, FPR2, CA13, PHLDA1, IL18R1, SKAP1, CRISPLD2, GRAP2, F10, KBTBD11, FMNL2, SOCS3, ZBTB32, PRDM1, BAIAP2, GLIPR2, NFIL3, PLA2G3, SOWAHC, AKAP6, MMP13, CHPF, ARG1, SYNPO, SPHK1, INHBA, ACAP1, CR2, RHBDF2, PLAC8, PPP1R15A, ITGB8, MALT1, SDCBP2, BCL3, GPR55, SDC1, SLC1A2, ERRFI1, ENO1, RAB11FIP1, GIMAP6, GPR68, TSPAN3, STK40, IRAK3, FOS, VCAN, TNIP1, NXPE3, SLC31A2, GZMK, CHST1, BATF, TBC1D10C, NFKBIZ, BTG1, UNC5B, TMEM63B, SIRT6, RGL1, ZSWIM4, KDM5B, MMP2, VEGFC, INPP5A, FLNB, GABBR1, PECAM1, ZNF462, CCDC88C, CSRNP1, SETBP1, THY1, SLC7A2, STX11, LIMS2, CD38, KYNU, TGM1, TNFAIP2, CXCL2, CGREF1, SLC6A13, GCLM, PLET1, LRRC17, LTB4R, SERPINB2, FAAH, SRC, GPC1, GBP5, CAMK2N1, IL2RA, MCF2L, SYT7, ARRDC4, GPAT3, EHD1, P2RY10, VDR, PKDCC, ABLIM1, GIMAP1, F2R, MXI1, TMIE, CTLA4, RAB20, TPPP3, LY75, UBD, SLC11A1, HMOX1, OLR1, IL4R, TATDN1, C3, ANKRD33B, ZCCHC4, MAPK8IP1, IFNG, HLA-DRB5, SMURF1, SH2B2, ZFP36, DCUN1D3, RNF183, LCK, BEST1, THBS1, IGFBP7, INCA1, ABCC5, SPSB1, SLC48A1, S100A8, VMP1, CST7, MARCHF1, PTGER2, VOPP1, FPR1, DUSP16, RAMP3, ITGA1, PFKFB3, CLCF1, TNFRSF1B, NFKB2, IL1R1, UPP1, RUNX2, NKG7, PKP3, JAML, SPIC, TESPA1, PCOLCE2, FILIP1L, MPZL3, FZD1, ARNT2, GPR171, SHISA4, SPINT1, GIMAP7, CAV1, CLEC1B, CACNB4, S100B, PPP1R16B, FMN2, CD86, CD6, TRAF6, CFLAR, IL2RG, KLRC1, ITK, CD200, DNAJB2, DNM3, HLA-DQA1, BNIP3, TIPARP, CD247, CXCR6, BLVRB, PLA2G7, IL23R, SLC31A1, BIRC3, CCL22
